Paper: PMC10848740
Gene lists read by software from the paper's tables and supplementary files (Rummagene). Names were converted to human gene symbols, whatever the organism studied; row order is not kept.

Column: SC-015-D3SC04182D-s001.pdf-2-N2
Genes (9): F8 F3 F7 F9 F2 ATP5PF F5 C2 C7

Column: SC-015-D3SC04182D-s001.pdf-2-C3
Genes (5): C5 C6 C7 C3 C4A

Column: SC-015-D3SC04182D-s001.pdf-2-C6
Genes (9): C6 F5 F7 ATP5PF F8 F2 C12orf57 C2 C3

Column: SC-015-D3SC04182D-s001.pdf-4-N4
Genes (9): C7 C9 PLAC8 C4A C2 C6 C12orf57 C5 C3

Column: SC-015-D3SC04182D-s001.pdf-6-C3
Genes (8): C9 ATP5PF F5 C2 F3 F2 C3 C7

Column: SC-015-D3SC04182D-s001.pdf-7-F8
Genes (7): F10 C3 F11 C9 C12orf57 F9 C7
